Paper: PMC11487259
Gene lists read by software from the paper's tables and supplementary files (Rummagene). Names were converted to human gene symbols, whatever the organism studied; row order is not kept.

Column: 41531_2024_778_MOESM1_ESM.docx-0-Supplementary_Table_1_Variant_details_of_families_carrying_PD-causing_pathogenic_mutations_2; 41531_2024_778_MOESM1_ESM.docx-4-Supplementary_Table_5_Unique_variants_identified_in_index_cases_1
Genes (11): GCH1 PINK1 ATXN2 RAB32 PNPLA6 LRRK2 SPG7 PLA2G6 VCP PRKN SNCA

Column: 41531_2024_778_MOESM1_ESM.docx-10-Supplementary_Table_11_GP2_gene_panel; 41531_2024_778_MOESM1_ESM.docx-10-Supplementary_Table_11_GP2_gene_panel_1
Genes (74): OPA1 GBA1 SPG11 CSF1R ATP1A3 MYORG TUBB4A EPM2A PRKRA XPR1 SYNJ1 SPR SQSTM1 TBK1 PTS CHCHD10 NR4A2 PINK1 FBXO7 GCH1 SLC6A3 ZFYVE26 NPC2 SPG7 GLB1 PANK2 VCP PDGFB VAC14 SLC20A2 DCAF17 C19orf12 SMPD1 JAM2 RAB39B SLC25A46 CHCHD2 SLC25A4 POLG DCTN1 ATP6AP2 LYST PDGFRB SCP2 TAF1 VPS13A VPS35 TH FA2H WDR45 SNCA NPC1 ATP7B OPA3 ATP13A2 VPS13C PRKN SLC30A10 PDE8B LRRK2 SLC39A14 QDPR AFG3L2 DNAJC12 TWNK FTL PTRHD1 CP GRN PLA2G6 DNAJC6 MAPT PARK7 COASY
